Paper: PMC10316098
Gene lists read by software from the paper's tables and supplementary files (Rummagene). Names were converted to human gene symbols, whatever the organism studied; row order is not kept.

Column: atm-11-09-319.pdf-1-Gene
Genes (5): PER2, CRY2, PER1, CRY1, CLOCK
